Paper: PMC10280547
Source: Rummagene, which extracts columns of genes from supplementary tables. Genes are given as human symbols even where the study used another organism, and not in the table's order.

Column: mmr-28-01-13026.pdf-1-EP300
Genes (9): ATAD2 BRDT BRD2 BRD4 PBRM1 CREBBP BPTF TRIM24 BRD9
